Paper: PMC9293946
Gene lists read by software from the paper's tables and supplementary files (Rummagene). Names were converted to human gene symbols, whatever the organism studied; row order is not kept.

Column: 41420_2022_Article_1113.nxml--Name
Caption: Over **1**  Writers, erasers and readers of RNA m6A modificationMETTL5METTL16ZCCHC4METTL3METTL14WTAPKIAA1429ZC3H13RBM15/15BFTOALKBH5YTHDC1YTHDC2YTHDF1YTHDF2YTHDF3IGF2BPsHNRNPA2/B1
Genes (15): ALKBH5, FTO, METTL14, METTL16, METTL3, METTL5, VIRMA, WTAP, YTHDC1, YTHDC2, YTHDF1, YTHDF2, YTHDF3, ZC3H13, ZCCHC4
